Paper: PMC6138721
Source: Rummagene, which extracts columns of genes from supplementary tables. Genes are given as human symbols even where the study used another organism, and not in the table's order.

Column: 41598_2018_32197_MOESM2_ESM.xls-Additional_File_4-Cells_with_stemness_features_are_generated_from_in_vitro_transformed_human_fibroblasts
Caption: 600 and 1000 spheres, IL1B and IL13RA2 are among the most up-regulated genes (Table **S2**)  Table S2
Genes (569): ABCA1 ABCA13 ABCA4 ABI3BP ABLIM1 ACAT2 ACO1 ACOX2 ACP5 ACSS2 ACTA2 ADA ADGRL4 ADI1 ADM AJUBA AK4 AK5 AKR1B1 AKR1C1 AKR1C3 ALCAM ALPK2 AMIGO2 AMOTL2 AMPD3 ANGPTL2 ANK3 ANKH ANKRD13A ANPEP ANTXR2 ANXA1 ANXA4 ANXA8L1 AOX1 AP1S1 APLP2 APOE APOL3 APOL6 ARHGAP21 ARL4C ARNT2 ARPC1B ARPC5 ATP2B1 ATP6V0D2 ATP8B1 AXL B2M BAZ1A BCAT1 BCL2A1 BCS1L BET1 BHLHE41 BMP4 BNIP3 BST2 BTG1 C1R C1RL C1S C3 CA12 CALD1 CAMK2N1 CAPN8 CARD16 CASP1 CASP4 CASP5 CAVIN3 CCBE1 CCDC30 CCDC71L CCDC80 CCL3 CCL3L3 CCL5 CCN1 CCN2 CCNG2 CCR1 CD163L1 CD46 CD68 CD82 CD9 CDK6 CDKN1A CDKN2D CEBPB CEMIP CENPF CEP170 CETN2 CFAP45 CHST2 CLCA2 CLDN12 CLEC2B COL10A1 COL1A1 COL4A6 COL5A1 COL6A1 COL6A2 CPA4 CREB3L1 CREM CRYM CRYZ CSTB CTNNAL1 CTSK CTSL CTSS CXCL1 CXCL10 CXCL11 CXCL2 CXCL3 CXCL8 CYBRD1 CYP51A1 CYSTM1 DAP DBI DCN DDX18 DDX60 DEFB103B DHCR24 DHCR7 DHRS7 DHX58 DIPK2A DKK3 DLC1 DNASE1L1 DOCK4 DPYSL3 DSEL DUSP1 DUSP10 DUSP5 DUSP6 DYNC1H1 EBP EDEM1 EDN1 EEIG1 EFEMP1 EHD1 EMP1 ENAH EPDR1 ERCC1 ERG28 ETV1 FABP4 FAH FAM180A FBLN5 FBXO28 FDFT1 FDPS FGF2 FGF7 FMNL2 FOS FOSB FOXN3 FOXQ1 FRAS1 FTH1 FYRD1 FZD4 FZD8 G6PD GADD45B GALM GAS1 GBP2 GBP5 GCLM GCNT3 GDF15 GFPT2 GK GLIS3 GLRX GNAI2 GNG11 GPAM GPR137B GPR39 GPR68 GREM2 GRN GSDME GULP1 H1-2 H1-4 H2AC12 H2AC14 H2AC17 H2AC19 H2AC20 H2AC21 H2AC25 H2AC6 H2AC7 H2AC8 H2AJ H2BC11 H2BC12 H2BC13 H2BC14 H2BC15 H2BC17 H2BC21 H2BC26 H2BC3 H2BC5 H2BC9 H3C13 H3C2 H3C3 H3C4 H3C8 H4C15 H4C2 H4C3 HEBP2 HEG1 HERC4 HERC6 HFE HKDC1 HLA-A HLA-B HLA-C HLA-E HLA-F HLA-G HMGCR HMGCS1 HMOX1 HPCA HPCAL1 HRK HSBP1 HSD17B14 HSD17B7 HSPB3 ID1 ID3 IDH1 IDI1 IDO1 IFFO1 IFI27 IFI27L2 IFI30 IFI35 IFI44 IFI44L IFI6 IFIH1 IFIT1 IFIT3 IFITM1 IL13RA2 IL1B IL1RN IL4I1 IL6 INO80C INSIG1 IRF1 IRF2BPL IRF7 IRF9 ISG15 ISG20 ITGA2 ITGB8 ITPRID2 JADE1 KCNN4 KCTD12 KIF6 KIRREL1 KIRREL3 KREMEN1 KRT7 KYNU LAMA4 LAMB3 LDLR LGALS3 LGALS3BP LIF LOX LOXL2 LOXL3 LPIN1 LPXN LRP8 LSAMP LSS LURAP1L LY96 MAN1A1 MAST4 MAT1A MB21D2 MBNL2 MCC MCTP1 MEST METRNL METTL9 MICA MICB MIMS2 MMAB MME MMP1 MMP14 MMP7 MOB3B MPC2 MPG MRPS6 MSMO1 MSX1 MTHFD2L MVD MVK MVP MX1 MX2 MXD4 MYH15 MYPN NAMPT NAV1 NEU1 NEXN NFASC NIBAN1 NIPAL3 NLN NPC1 NREP NRN1 NRP1 NSDHL NTPCR NUMB OAS1 OAS2 OAS3 OASL OCA2 OLFML2B OLFML3 ORAI3 P2RX4 PAG1 PAMR1 PAPPA PCYT2 PDGFRA PDK1 PDZRN3 PECAM1 PEX39 PFAS PGD PGM2 PHC2 PHF11 PHLDA1 PHLDA2 PHLDB2 PI3 PID1 PIK3R1 PIP4P2 PLA2G4A PLAAT4 PLAC1 PLAU PLAUR PLCB4 PLK2 PLOD2 PLSCR1 PMAIP1 POR PPP1CA PRKCD PRNP PRRX1 PRSS23 PSAP PSEN2 PSG11 PSG3 PSG5 PTGS2 PTPN22 PTPRF PTPRR PTTG1IP PXK RAB31 RAB3B RAB4B RAB9A RALB RASA1 RASSF8 RBCK1 RBMS3 RBPJ RDH5 REC8 RELB RGS17 RGS2 RGS3 RGS4 RHBDD2 RIMS2 RIPK2 RND3 RNF144A RPS6KA3 RSAD2 RTN4RL2 RTP4 RUNX2 S100A11 S100A13 S100A6 SAMD9 SAMD9L SC5D SECTM1 SELENOW SERPINB2 SERPINB8 SFR1 SGK1 SH2B3 SH2D5 SH3BGRL SH3KBP1 SLAMF8 SLC14A1 SLC15A3 SLC20A1 SLC25A1 SLC2A1 SLC43A3 SLC67A1 SLC7A11 SLC9A9 SLCO4A1 SMAGP SMIM14 SNCA SNTG1 SNX5 SNX9 SOCS1 SOD2 SOD3 SP110 SP140 SPINK1 SPRED1 SPRY2 SPRY4 SQLE SQOR SQSTM1 SREBF2 ST3GAL4 ST3GAL6 STAT1 STC1 STEAP1 STEAP2 STX1A STXBP1 SVIL TAP1 TBX2 TENM2 TFRC TGFBI TGFBR2 TGIF1 THBS2 TM4SF1 TMBIM1 TMBIM4 TMEM119 TMEM140 TMEM158 TMEM243 TMEM45A TMEM87B TMEM97 TMT1A TMTC1 TNFAIP3 TNFAIP6 TNFRSF11B TNFRSF14 TNFRSF21 TNS3 TOB1 TOM1 TP53INP1 TPBG TPCN1 TPM1 TPST1 TRIB1 TRIB2 TRIM22 TRIO TRIOBP TRPV2 TSC22D1 TSNARE1 TSPAN9 TST TUBGCP2 TUFT1 TWF2 TXNRD1 UACA UBE2L6 ULBP2 USP18 VEGFA VGLL3 VWA5A WDFY4 WDR36 WIPI1 WT1 WWC1 WWTR1 XAF1 YPEL5 YWHAZ ZBTB38 ZC3H12C ZC3HAV1

Column: 41598_2018_32197_MOESM5_ESM.xls-Additional_File_10-Cells_with_stemness_features_are_generated_from_in_vitro_transformed_human_fibroblasts
Caption: these terms encode several replication-dependent histone variants and the replication-independent histone variant H2AFJ (Table **S5**)  Table S5
Genes (108): ACOX2 AKR1C1 APOE B2M BST2 CCL3 CCL3L3 CCL5 CCR1 CXCL1 CXCL10 CXCL11 CXCL2 CXCL3 CYP51A1 DHCR24 DHCR7 EBP ERG28 FDFT1 FDPS G6PD GBP2 H1-2 H1-4 H2AC12 H2AC14 H2AC17 H2AC19 H2AC20 H2AC21 H2AC25 H2AC6 H2AC7 H2AC8 H2AJ H2BC11 H2BC12 H2BC13 H2BC14 H2BC15 H2BC17 H2BC21 H2BC26 H2BC3 H2BC5 H2BC9 H3C13 H3C2 H3C3 H3C4 H3C8 H4C15 HFE HLA-A HLA-B HLA-C HLA-E HLA-F HLA-G HMGCR HMGCS1 HSD17B14 HSD17B7 IDI1 IFI27 IFI35 IFI44 IFI44L IFI6 IFIH1 IFIT1 IFIT3 IFITM1 IL13RA2 IL1B IL1RN IL4I1 IL6 INSIG1 IRF1 IRF7 IRF9 ISG15 ISG20 LDLR LSS MSMO1 MVD MVK MX1 MX2 NPC1 NSDHL OAS1 OAS2 OAS3 OASL PRKCD RSAD2 SOCS1 SQLE SREBF2 STAT1 TGFBR2 TRIM22 USP18 XAF1
